Gene lists read by software from the paper's tables and supplementary files (Rummagene). Names were converted to human gene symbols, whatever the organism studied; row order is not kept.

Genes (24): ABRAXAS2 ACBD7 ARMC3 ATAD1 CDK1 CREM EGR2 EMX2 GAD2 GATA3 HELLS IDI1 IL2RA INA LRIT2 LRRC20 MAP3K8 NET1 PLAU PSAP SLC68A1 STOX1 TRUB1 VWA2
Column: pgen.1005165.s016.xlsx-Sheet1-Unnamed_4
Caption: on 24 human genes of average coding length on chromosome 10 (Fig 1A and **S1 Table**)  List of human gene loci at which HAPGEN2 simulations were performed.24 genes on chr10 were selected from the center of the distribution of human gene coding length (Fig 1). Below are the genomic locations of these regions; HAPGEN2 simulations were performed across the full length of each transcript. Causal variants were selected from exonic regions only, and burden testing was also run on variants (causal and non-causal) within the exonic regions only.(XLSX)  Click here for additional data file

Paper: PMC4407972
